Paper: PMC6627068
Gene lists read by software from the paper's tables and supplementary files (Rummagene). Names were converted to human gene symbols, whatever the organism studied; row order is not kept.

Column: ijms-20-03096.nxml--Cardioembolic_vs_Large-Vessel_Stroke
Caption: APOM (Table 3). Of the 40 CBS-responsive proteins, 18 were specific for CBS deficiency (**Table 4**)  List of stroke subtype- and CBS deficiency-specific proteinsAPOA1APOC3APOHC1RC1SCFIHEL0213HPXIGHV3-7IGHDIGH@IGJ; JCHAINIGKV2D-24ITIH2ORM2SERPINC1cDNA FLJ53075, highly similar to KNG1
Genes (8): APOM, C1QA, KLKB1, FBLN1, APCS, C4BPA, CPB2, SERPINF2

Column: ijms-20-03096.nxml--Cardioembolic_vs_Lacunar_Stroke
Genes (6): LBP, ITIH4, APOA4, AMBP, FCN3, PF4

Column: ijms-20-03096.nxml--Large-Vessel_vs_Lacunar_Stroke
Genes (6): H2AJ, APOL1, IGK, C5, GSN, GPX3

Column: ijms-20-03096.nxml--CBS
Genes (10): ORM2, SERPINC1, C1S, ITIH2, APOC3, APOH, APOA1, CFI, HPX, C1R
